Paper: PMC6135261
Gene lists read by software from the paper's tables and supplementary files (Rummagene). Names were converted to human gene symbols, whatever the organism studied; row order is not kept.

Column: v1.xml-Table_6-Channel; v1.xml-Table_7-Channel; v1.xml-Table_8-Channel
Genes (5): CD4, C3, C4A, SLC10A4, SLC25A5
